Paper: PMC7448506
Gene lists read by software from the paper's tables and supplementary files (Rummagene). Names were converted to human gene symbols, whatever the organism studied; row order is not kept.

Column: 12864_2020_7003_MOESM5_ESM.docx-1-Gene_name
Caption: to palmitate for 48 h were profiled by RNA-seq. Five of these preparations (number **1**)  Additional file 5 Supplementary Table 1. Characteristics of the organ donors and human islet preparations used for RNA-seq. Supplementary Table 2. Functional classification of genes and corresponding proteins modified by palmitate. Within each functional category, genes were classified in order of fold change. The level of transcript expression in control samples is indicated in RPKM units. Supplementary Table 3. siRNAs. Supplementary Table 4. Primer sequences
Genes (206): DAGLA, ANKRD11, PHLDB1, ATAD2, HAPLN4, ADI1, CREBBP, FRY, CDK5RAP2, GC, POFUT4, DPY19L4, NAA40, GPAM, RBBP7, RPA2, SORBS2, MTSS1, NHERF1, ITGB1BP1, EPHA2, HIVEP2, GIT1, SLC39A10, FYRD1, SVOP, PPL, ETS2, SESN3, JCAD, CDK6, RPLP1, SRPRB, MOCOS, NCOA2, PCSK5, EIF4EBP2, MTMR10, SUPT4H1, AKAP1, KCNH6, KIF11, LY75, CLIC1, ZNF182, PXDN, SELENOS, GPR107, PRC1, LGALS2, P4HA2, CHD1L, PFN2, PCNA, DLG2, TNS3, ACADVL, CDV3, ACTR6, ERAP1, EEPD1, SNRPB, CGGBP1, MKI67, CREB3L2, CRELD2, LMAN1, SKAP2, TOMM40, MAGT1, CGNL1, TIMM17A, BAIAP2, VRK3, TCEA2, ABCG1, ARHGEF28, CAT, LYPLA1, DUSP4, GPALPP1, VASH1, MNS1, DAD1, MYO5B, ARRB1, MPHOSPH9, SNX29, INSRR, CERT1, EIF2B5, SDC1, KANSL1, CPT1A, CHDH, RASA1, ABLIM1, FADS1, VAPA, DYNLL1, UBAP1, TENT5A, CEMIP2, EEF1A2, TLE1, FN1, TARBP2, KIAA0232, SORL1, MAFK, HID1, POLRMT, ERO1A, DIXDC1, AMZ2, SMARCD3, STX4, MATN2, TXNIP, PRELID3B, RNF145, SYT12, PDE4D, EPB41L1, AMDHD1, ACAA2, ARL1, HCFC1, TOGARAM2, LMAN2, SQSTM1, CMIP, C2CD4C, COQ8A, AKAP11, MPHOSPH10, DRAP1, SLC7A1, ST3GAL5, NUCB2, GAS6, DUT, JUND, PDIA6, PPAN, BACE1, FAM114A1, ACACA, EIF2S2, IREB2, TENM2, OPHN1, PSMD11, PTGR2, DNAJB4, PYCR1, CYS1, RNF10, ST6GAL1, TMEM135, PDZK1IP1, SLIT1, PDP1, GEM, LDLR, SMPD3, DHCR24, BBC3, SUCO, GLP1R, HMGN3, CHPF2, AKAP7, MYBBP1A, DAG1, VASP, YKT6, ATP1B1, NDUFA6, RIDA, BLOC1S1, HERC3, STMN1, SKP1, CTIF, METTL1, FAM171A2, KIF22, ZPR1, ANO10, TIMM44, MAP7D1, ECH1, ELMO3, TCAF1, HADHB, SEPTIN9, ANKRD52, CNNM3, RAB14, RRM1, MGST1, TGFB2, ZFAND3, EEIG1, NHSL2
